Paper: PMC8161957 (part 3 of 4)
Gene lists read by software from the paper's tables and supplementary files (Rummagene). Names were converted to human gene symbols, whatever the organism studied; row order is not kept.

Column: 13073_2021_908_MOESM4_ESM.xlsx-Ex9-ad_genes
Caption: types as above, including excitatory and inhibitory neuronal subtypes, microglia, and oligodendrocyte (Additional file **4**)  Additional file 4. Human brain cell-type disease genes for AD and SCZ
Genes (64): SF3B3, SFMBT2, USP21, ZSCAN30, B4GALT3, ZKSCAN1, ZNF688, CCDC6, SC5D, GALNT10, NDUFS2, APH1B, EIF4G3, PLEKHA1, CSTF1, NDUFA12, CLU, ATMIN, GNPDA1, SRP9, SLTM, SLC39A13, BIN1, IL34, PSMC3, CPEB2, SRA1, ENAH, PRKAR2B, OST4, ZYX, PICALM, CCDC25, APP, SCARA3, MED6, SERINC5, FAM193B, FIBP, PPOX, LACTB, NGEF, ABI1, PRR14, CDH2, AP1AR, CCNT2, MADD, METTL22, SPPL2A, ABAT, SORL1, ADAM10, NYAP1, CCDC152, AKAP6, DCTPP1, ERCC1, STX1B, ZNF689, TSC22D4, LTBP4, CCDC85B, COG4

Column: 13073_2021_908_MOESM4_ESM.xlsx-In1a-scz_genes
Caption: types as above, including excitatory and inhibitory neuronal subtypes, microglia, and oligodendrocyte (Additional file **4**)  Additional file 4. Human brain cell-type disease genes for AD and SCZ
Genes (373): ABHD2, SOX5, CORO1A, PPP2R3C, IQCJ-SCHIP1, SRPK2, CTDSP2, SPTBN1, STIP1, ACTR1B, ASAP1, GRID1, SUGP1, GRM4, GABBR2, OTUB1, SAE1, PROX1, ZC3H7B, CDH11, SLC25A12, RBKS, DDX55, ARPC5, STIM2, PARP2, LEMD2, GPM6A, ANKRD13A, FOXP1, NAA40, SGSM3, ELAC2, MED6, UBALD1, ZEB2, FAM120AOS, CLU, PIM3, FAM216A, SEC61A1, GIT2, ZNFX1, SNRPB, CDH9, KCNIP2, TMEM178B, SLC32A1, SPATS2L, PBRM1, ZDHHC5, MMP16, ARID1A, ITGA6, UBE2Q1, HAT1, ATF1, MLXIP, GPC6, ZNF292, SPECC1, OGDH, REEP2, RANBP9, NOL4, NPAS3, KCNB1, GRAMD1B, FRY, ABI1, TSC22D1, ARFGEF2, OST4, CHMP1A, RILPL1, THRB, SCAMP3, CNNM2, SYT13, KIAA0319L, KCNJ3, TADA1, RILPL2, TMEM132D, ZSCAN30, ERBB4, CNTN4, TYW5, PTPRF, SREBF2, SORCS3, NDUFA6, ATP2A2, ARL4C, SH3RF3, GPR135, FOSL2, CTNND1, PTPDC1, EIF5, ASAH1, NWD2, SPCS3, EIF2B1, PJA2, RNF111, ATXN7, ZSWIM6, KALRN, FABP3, BZW1, SH3GL3, KLC1, DLG2, DLX1, TFAP2E, BAG4, LRP4, PPP1R16B, MTMR4, NEURL1, TNRC6B, PTPRK, FEM1B, AGO4, INA, RAB10, EGR1, ELAVL2, IREB2, ACTR1A, TRIM8, DCP1B, CCDC152, MAD1L1, WDR82, MRPL33, FYRD1, MED19, PLPP5, POC1B, TJAP1, SPRY2, ETF1, RAI1, TMEM161B, PCLO, SLC4A10, CHRNB2, ATG16L1, RTN1, LETM2, CCDC92, PRMT1, GPN3, SBNO1, RERE, CACNB2, EXT1, CRELD2, WBP1L, AUTS2, HIPK3, TP53BP1, FOXO3, KCNN1, PSIP1, CWC22, GALNT10, NDUFS1, TCF4, SMIM13, ERLIN1, TSPAN5, CTNNA1, EFR3B, BAG5, NFASC, ABCB9, ZBTB18, UQCC5, BCL11A, MAP7D1, TRIM9, ARID5B, TMEM219, TKT, EXOC4, RTN4, ATOSA, CLCN3, TFR2, PTPRU, LRRC9, MAP3K9, GRIA1, TMTC1, NISCH, ARPP21, BRSK2, PEX5L, THOC7, ANKRD11, ANK2, CTDSPL, AMBRA1, RPTOR, EEF1B2, CEP128, FRMD5, ADAM22, SATB2, FUT9, CDH12, ARRDC3, SRA1, CDH2, TMED2, CDH8, KDM4A, FAM120A, DNAJC27, HSPA9, ADIPOR2, DLX2, PDE2A, RASGRP1, NOS1, MORC3, TRAPPC3, DSTYK, RBM26, HDAC5, KIF21B, RBX1, HMGN4, MSRA, GNL3, EML6, ANKS1B, TDP2, PLCL2, RPS19BP1, HECW2, LPCAT4, KHDC1, MARK3, NGEF, SFXN5, PTPRT, KCNA2, ERRFI1, SPG7, CKAP5, UST, MAP1A, NBL1, SREBF1, PBX1, DGKZ, MPHOSPH9, LRRN3, YWHAE, ANAPC7, EPN2, MAN2A1, PPP2R2B, ADGRB3, GABPB2, DDHD2, SMPD3, DAAM1, SETD6, NDRG4, GRIA4, NDFIP2, L3HYPDH, PPP2R2A, GSTO2, KCNN3, KCNQ5, PRMT7, PLCL1, GTF2H3, CUL9, CKB, ZSCAN12, CACNA1C, DMTF1, CXXC5, KMT2E, NR1H3, ZNF623, HCN1, SNU13, CPEB1, CDH10, ACOT13, NRGN, ZNF318, TOX, PCBP2, PPP1R13B, PLA2G15, TOM1L1, ZNF592, STAG1, CDH13, ACYP2, BCL6, ZNF365, LRRTM2, REV3L, DCP1A, FXR1, RGS6, METAP1D, WDR55, DUSP6, PPDPF, ANKRD44, DZIP1, SUFU, ZMAT2, JKAMP, DPYSL3, GRIN2A, SIAE, SH2D3C, LSM1, GNPDA1, PHACTR3, ARFGAP2, STK40, CCNH, PPP2R5B, PIGK, ADAM10, ATG2A, IGSF9B, MARK2, JRK, ACBD6, NDST3, TMEM63B, VPS45, R3HDM2, PITPNM2, MAU2, ATPAF2, CREB1, RASA3, ATP2B2, B9D1, DST, IFT81, SPTSSB, ZNF385B, FTCDNL1, PDIA6, MIEF1, TOB2, TNKS, TMEM232, SYNM, SPATA33, MAPK3, EDIL3, GRIN2B, MEF2C, WNT5B, SMG6, TSHR

Column: 13073_2021_908_MOESM4_ESM.xlsx-In1a-ad_genes
Caption: types as above, including excitatory and inhibitory neuronal subtypes, microglia, and oligodendrocyte (Additional file **4**)  Additional file 4. Human brain cell-type disease genes for AD and SCZ
Genes (63): PRKAR2B, AKAP6, PPOX, ERCC1, PICALM, SORL1, GNPDA1, BIN1, SERINC5, ZNF689, APH1B, ZKSCAN1, CCDC152, FIBP, CDH2, SRA1, SFMBT2, MADD, SF3B3, B4GALT3, GALNT10, MED6, APP, ZYX, CCDC25, PSMC3, ENAH, CPEB2, EPHX2, SRP9, LACTB, ZNF688, SLC39A13, AP4E1, TSC22D4, PLEKHA1, LTBP4, METTL22, FAM193B, ZSCAN30, ABAT, CCDC85B, SC5D, COG4, IL34, STX1B, CLU, CCDC6, SPPL2A, SLTM, NDUFA12, OST4, PRR14, NYAP1, ABI1, ADAM10, NDUFS2, ATMIN, MSRA, RNF111, EIF4G3, DCTPP1, CCNT2

Column: 13073_2021_908_MOESM4_ESM.xlsx-In1b-scz_genes
Caption: types as above, including excitatory and inhibitory neuronal subtypes, microglia, and oligodendrocyte (Additional file **4**)  Additional file 4. Human brain cell-type disease genes for AD and SCZ
Genes (412): TDP2, NDUFS1, RILPL1, CTNNA1, EGR1, BCL11A, DUSP6, KCNJ3, HDAC5, MSRA, FRMD5, STAG1, BOLA1, ANK2, PDE2A, KCNN3, TMED2, ARFGEF2, VPS45, ANKS1B, ASAP1, DDX55, RBKS, HBEGF, CHMP1A, CTDSPL, NRGN, RASA3, ASH1L, SOX5, MRPL14, PBX1, TSPAN5, LETM2, TMEM232, CORO1A, SH3RF3, GRID1, GRIA1, WNT5B, ZSCAN31, PTPRF, ACTR1A, NOL4, FOXP1, POC1B, MTMR4, ATP2A2, RASGRP1, NGEF, TKT, PPP1R13B, DZIP1, ZBTB18, ATG16L1, TP53BP1, EPN2, CDH9, FURIN, NOS1, TMEM63B, EIF2B1, DGKZ, UQCC5, FAM216A, NKAIN1, ETF1, MAN2A1, TRAPPC3, LSM1, SATB2, THOC7, ARRDC3, TFIP11, TDRD9, ZNF592, TCF4, ACTR1B, AUTS2, EEF1B2, PLCL2, KCNIP2, SNU13, CDH2, TSC22D1, SMIM13, SPECC1, ABHD14A-ACY1, RTN4, DDHD2, SPTSSB, SH2D3C, SLC25A12, POMC, ERRFI1, SORCS3, PTPRK, GPC6, GPN3, STIM2, ARPP21, DCP1A, TMEM132D, SRPK2, SLC4A10, ALG12, PEX5L, IFT81, FTCDNL1, CCNH, RNF111, SMIM15, AMBRA1, KCNB1, CDH13, PPP2R3C, STK35, GNL3, ZSWIM6, CKB, SNRPB, KLC1, ANKRD13A, MORC3, UST, CREB1, MPHOSPH9, GABBR2, PLPP5, TAF5L, BAG4, OST4, KLF6, ZSCAN30, REV3L, ERLIN1, NAA40, LEMD2, ABI1, SH2B3, RGS6, EIF5, LPCAT4, FUT9, IQCJ-SCHIP1, NPM3, ZNF318, NDRG4, MAPK3, CCDC92, TMEM161B, SLC4A9, RBX1, ABT1, MEF2C, CALM1, PTPRU, EFR3B, EXT1, MAU2, TMEM178B, SBNO1, WDR82, YWHAE, OTUB1, CLP1, THRB, PPP1R16B, ATP2B2, PPP2R5B, RANBP9, ARMC7, ARID5B, MARK3, CKAP5, GRIN2A, CNTN4, SMPD3, GRM4, SPTBN1, SRA1, DAAM1, CTDSP2, MAD1L1, INA, SEC61A1, ACBD6, MIEF1, CNNM2, ATF1, GRIN2B, FOSL2, TNKS, ARPC5, BCL6, SPATS2L, ATXN7, DST, CDH8, RAB10, NDUFA6, CHRNB2, SLC32A1, PJA2, LRRC9, NDST3, MAP3K9, KCNN1, ANKRD44, HECW2, MAP1A, ACOT13, RAI1, REEP2, PROX1, DLG2, GALNT10, ZNF292, DPYSL3, CRELD2, FOXO3, WBP1L, URB2, PPP2R2B, ZC3H7B, ASAH1, JRK, SIAE, HCN1, NFASC, UBE2Q1, SPCS3, PLCL1, LRRTM2, SREBF2, ERBB4, SERP2, FAM120AOS, HARS2, MAP7D1, MED19, SETD6, MLXIP, ZDHHC5, RERE, CUL9, PCBP2, KALRN, DLX2, CLCN3, MARK2, PHACTR3, GSTO2, ARL4A, TYW5, CLU, PSIP1, MRPL33, SAE1, SH3GL3, PLA2G15, KCNQ5, STIP1, KIF21B, SMG6, ATOSA, WDR55, DMTF1, KLF10, PTPRT, ZNF365, PCLO, CCDC152, ZEB2, GTF2H3, RILPL2, CDH12, PPP2R2A, IGSF9B, GPR135, TNRC6B, EDIL3, RPS10-NUDT3, B9D1, ADGRB3, HAT1, OGDH, DCP1B, STK40, HSPA9, TSHR, NBL1, PBRM1, FEM1B, ZNF184, ATPAF2, ARID1A, MAD2L1BP, ZNF623, RTN1, CWC22, SPG7, PARP2, ANKRD11, ABHD2, ADAM10, NR1H3, ANKHD1-EIF4EBP3, ATG2A, RPTOR, LRRN3, NPAS3, TFAP2E, SUGP1, PRMT1, GABPB2, R3HDM2, CPEB1, FAM120A, CEP128, NISCH, GNPDA1, FXR1, NWD2, AGO4, KHDC1, ADIPOR2, MMP16, GRAMD1B, CDH10, RBM26, KCNA2, SPATA33, GMIP, BZW1, TRIM9, UBALD1, FRY, MYO1E, TOM1L1, EML6, MED6, HMGN4, NEURL1, ARFGAP2, ANAPC7, CACNA1C, PTPDC1, PPDPF, PRICKLE2, JKAMP, ELAC2, KMT2E, PRMT7, SGSM3, GIT2, FYRD1, ZKSCAN8, TOX, GPM6A, GRIA4, PITPNM2, SCAMP3, IREB2, TMEM219, KDM4A, FABP3, ARL4C, DLX1, TJAP1, SUFU, ZMAT2, BRSK2, ITGA6, BAG5, RPS19BP1, ABCB9, NDFIP2, L3HYPDH, ACTR5, TADA1, CDH11, ZNFX1, CTNND1, SFXN5, KIAA0319L, LRP4, METAP1D, SPRY2, ZNF385B, TOB2, PIGK, BCL2L2-PABPN1, ENDOG, ADAMTS8, DSTYK, CACNB2, ZSCAN12, TFR2, ADAM22, HIPK3, SREBF1, ACYP2, TRIM8, SYT13, SYNM, TMTC1, ELAVL2, PIM3, ETNK2, EXOC4, DNAJC27

Column: 13073_2021_908_MOESM4_ESM.xlsx-In1b-ad_genes
Caption: types as above, including excitatory and inhibitory neuronal subtypes, microglia, and oligodendrocyte (Additional file **4**)  Additional file 4. Human brain cell-type disease genes for AD and SCZ
Genes (68): BIN1, LTBP4, CDH2, SRP9, ABAT, SLC39A13, AP1AR, ADAM10, CCDC25, EIF4G3, SPPL2A, SERINC5, AP4E1, APH1B, CCDC85B, ZNF688, ZYX, ATMIN, SFMBT2, USP21, CCNT2, LACTB, CPEB2, PSMC3, AKAP6, EPHX2, SCARA3, MED6, ZSCAN25, APP, PICALM, GALNT10, SC5D, MADD, STX1B, ENAH, CLU, PRKAR2B, B4GALT3, CSTF1, TSC22D4, MSRA, NDUFS2, SLTM, PPOX, IL34, DCTPP1, NGEF, ZNF689, COG4, METTL22, CCDC6, RNF111, FIBP, PRR14, OST4, SRA1, SF3B3, FAM193B, ERCC1, SORL1, GNPDA1, ABI1, NYAP1, ZKSCAN1, ZSCAN30, NDUFA12, PLEKHA1

Column: 13073_2021_908_MOESM4_ESM.xlsx-In1c-scz_genes
Caption: types as above, including excitatory and inhibitory neuronal subtypes, microglia, and oligodendrocyte (Additional file **4**)  Additional file 4. Human brain cell-type disease genes for AD and SCZ
Genes (423): PPP2R3C, TDRD9, ASAP1, PPP1R13B, PRMT1, ATF1, GRIN2B, PLCL2, RILPL1, KCNA2, HAT1, GRIN2A, SPA17, PCLO, SFXN5, ARPC3, TSHR, OST4, KIF21B, TFAP2E, GRAMD1B, ANKRD44, DZIP1, SLC32A1, HCN1, PLA2G15, TP53BP1, SH2D3C, PLCL1, SUFU, TCF4, SMIM15, KHDC1, TFIP11, KDM4A, SPG7, LRRN3, PTPRK, MAD1L1, SH3RF3, RGS6, MYO1E, ATPAF2, CKB, MARK2, LRRTM2, NR1H3, TNRC6B, KLF6, ATXN7, CXXC5, GRIA4, B9D1, ADAMTS15, WNT5B, TMEM219, FAM216A, TOB2, SLC4A10, SPECC1, HBEGF, ZNF391, RPS10-NUDT3, ZNF623, ACTR1A, TMED2, KCNJ3, MLXIP, NT5DC2, NGEF, CHMP1A, CTNNA1, DDX55, EML6, EEF1B2, MAP3K9, ELAC2, ANAPC7, MAP7D1, TRIM8, TAF5L, ZSWIM6, SBNO1, EMX1, ELAVL2, PTPDC1, CLCN3, FOXP1, CYP26B1, CDH11, SCAMP3, ZC3H7B, GABPB2, GNL3, FAM120AOS, HDAC5, DMTF1, MAD2L1BP, BRSK2, REV3L, ACYP2, SP9, SATB2, NPAS3, FTCDNL1, LRP4, AGO4, SREBF2, TMEM161B, RERE, CORO1A, NKAIN1, WDR82, TYW5, PPP2R2B, NDST3, FRAT1, METAP1D, RILPL2, HECW2, SYT13, MMP16, SLC4A9, RPS19BP1, STIM2, MRPL33, FOSL2, PRICKLE2, TKT, ARRDC3, CDH10, ZMAT2, CTDSPL, IQCJ-SCHIP1, ANKS1B, KLF10, EXT1, TMEM132D, PPDPF, GPN3, GALNT10, CCNH, R3HDM2, DAAM1, EDIL3, POMC, GRIA1, CACNB2, RTN4, ZEB2, KIAA0319L, SNRPB, NWD2, LRRC9, CTNND1, CDH8, BOLA1, OPRD1, CKAP5, ERBB4, DDHD2, ARMC7, CCDC152, VPS45, ATOSA, PHACTR3, SRA1, KCNN3, TMEM178B, ITGA6, FOXO3, DST, GTF2H3, DSTYK, CREB1, PPP2R2A, SH2B3, EIF2B1, UST, WBP1L, SREBF1, PROX1, TRIM9, POC1B, ZSCAN30, GPM6A, EPN2, OTUB1, MAPK3, FRMD5, GRID1, UBE2Q1, RAI1, IGSF9B, DLX2, SPCS3, ENDOG, EXOC4, EIF5, SMIM13, NDFIP2, KLC1, CEP128, MEI1, LEMD2, ERLIN1, ANK2, ZNF365, RAB10, CHRNB2, MTMR4, GRM4, MEF2C, NFASC, ZNF318, PJA2, INA, SH3GL3, CUL9, DLX1, KCNB1, ATP2B2, ARPP21, PSIP1, TDP2, TJAP1, SYNM, PIGK, MAPK7, SUGP1, GPC6, MED6, BCL2L2-PABPN1, ABT1, ETNK2, MORC3, SMG6, MAN2A1, ZBTB18, DNAJC27, NDUFS1, TMEM63B, ADIPOR2, PPP1R16B, ARFGEF2, RASA3, SPATS2L, ZSCAN31, GALNT12, BCL6, SLC25A12, EFR3B, SIAE, GNPDA1, KCNQ5, SPRY2, PARP2, GSTO2, PBRM1, KALRN, SMPD3, CRELD2, FABP3, DPYSL3, URB2, TNKS, NRGN, RBKS, TFR2, ARID5B, ARFGAP2, ATP2A2, ABCB9, PTPRU, ZNF292, GABBR2, RANBP9, ZKSCAN8, THBS1, SNU13, ACOT13, ROBO3, ATG16L1, EGR1, THOC7, BIVM-ERCC5, AUTS2, SEC61A1, TMEM232, DCP1A, SPTSSB, TADA1, MPHOSPH9, CNTN4, CACNA1C, RBX1, FAM120A, PTPRF, PRMT7, KCTD18, CCDC92, IREB2, THRB, ADAM10, DGKZ, ETF1, MED19, AMBRA1, ZNF184, PDE2A, LPCAT4, FUT9, GMIP, ZNF592, MARK3, ABI1, NEURL1, ADAMTS8, ZDHHC5, PTPRT, CLP1, MSRA, DUSP6, HMGN4, TMTC1, ABHD2, JKAMP, STIP1, GIT2, ZKSCAN3, PEX5L, MAU2, CPEB1, IFT81, SORCS3, ANKRD13A, ANKHD1-EIF4EBP3, FURIN, KMT2E, TSC22D1, CNNM2, TTC12, RNF111, ACTR5, SAE1, KCNN1, L3HYPDH, PITPNM2, ADAM22, NAA40, NOL4, ATG2A, ASAH1, STAG1, RPTOR, HSPA9, NPM3, CDH2, SRPK2, ZNFX1, CALM1, SPTBN1, CDH9, ABHD14A-ACY1, SPATA33, FXR1, ARID1A, BAG5, UQCC5, BCL11A, JRK, ERRFI1, UBALD1, BAG4, YWHAE, ADGRB3, ACBD6, KCNIP2, NBL1, PCBP2, TPBG, NOS1, PLPP5, ALG12, STK35, PARP3, MAP1A, ANKRD11, WDR55, SGSM3, MRPL14, HARS2, STK40, ZNF385B, PIM3, TRAPPC3, TOX, SERP2, PPP2R5B, CLU, LSM1, GPR135, DLG2, REEP2, DCP1B, FYRD1, BZW1, NISCH, MIEF1, TOM1L1, CWC22, RBM26, PBX1, RTN1, NDUFA6, NDRG4, OGDH, SMC4, SOX5, ZSCAN12, LETM2, SETD6, RCOR2

Column: 13073_2021_908_MOESM4_ESM.xlsx-In1c-ad_genes; 13073_2021_908_MOESM4_ESM.xlsx-In3-ad_genes
Caption: types as above, including excitatory and inhibitory neuronal subtypes, microglia, and oligodendrocyte (Additional file **4**)  Additional file 4. Human brain cell-type disease genes for AD and SCZ
Genes (66): GALNT10, ERCC1, MADD, EPHX2, CCDC25, CSTF1, SPPL2A, GNPDA1, ZSCAN25, CCDC85B, FAM193B, SLC39A13, SLTM, ABAT, PRR14, AP4E1, ZKSCAN1, CCNT2, SERINC5, RNF111, EIF4G3, NGEF, NDUFA12, AP1AR, NDUFS2, FIBP, ATMIN, CCDC6, ZNF688, PSMC3, B4GALT3, SC5D, CLU, LACTB, PLEKHA1, SORL1, CPEB2, ENAH, SRP9, MED6, APH1B, MSRA, PICALM, SCARA3, ZNF689, IL34, ADAM10, STX1B, ZSCAN30, TSC22D4, AKAP6, DCTPP1, CDH2, APP, SF3B3, COG4, ABI1, NYAP1, LTBP4, PRKAR2B, BIN1, USP21, PPOX, ZYX, METTL22, SFMBT2

Column: 13073_2021_908_MOESM4_ESM.xlsx-In3-scz_genes
Caption: types as above, including excitatory and inhibitory neuronal subtypes, microglia, and oligodendrocyte (Additional file **4**)  Additional file 4. Human brain cell-type disease genes for AD and SCZ
Genes (419): FABP3, RCOR2, BCL11A, ATOSA, ROBO3, GNL3, DSTYK, RTN1, WDR82, TOB2, ERBB4, RGS6, NOL4, UBALD1, HCN1, MYO1E, CKAP5, FOSL2, ZNFX1, FRMD5, ETNK2, PHACTR3, ESAM, ELAC2, ARID5B, TNRC6B, TMEM161B, ARRDC3, SMIM13, DLX1, FXR1, LRRTM2, SERP2, ZEB2, NWD2, KLC1, MARK3, TMED2, RPS10-NUDT3, MED6, ZC3H7B, RNF111, TRAPPC3, IFT81, KCNN1, ATXN7, HAT1, ANK2, ITGA6, SH2D3C, MEF2C, PTPRU, THRB, NR1H3, CACNB2, KCTD18, ASAP1, FAM120AOS, SBNO1, LPCAT4, ATF1, PLPP5, TCF4, MPHOSPH9, SMIM15, ATG16L1, EIF5, ZNF184, EML6, MTMR4, REV3L, TSC22D1, JRK, ADAMTS15, NDUFA6, PTPDC1, EFR3B, CDH8, WBP1L, ZNF292, STK35, IGSF9B, ACBD6, EGR1, CNTN4, TMEM132D, GABPB2, B9D1, MAU2, TRIM9, ADAMTS8, CCDC92, KLF6, SLC32A1, DCP1A, SFXN5, HMGN4, SYT13, URB2, HDAC5, FTCDNL1, REEP2, TMTC1, ZSCAN31, PPP2R2B, SPRY2, CXXC5, SPTSSB, OTUB1, HECW2, KALRN, DMTF1, NFASC, TOX, TTC12, PTPRK, TMEM178B, RANBP9, GALNT12, L3HYPDH, ELAVL2, VPS45, SH3RF3, SLC4A10, DPYSL3, TAF5L, ZNF391, ANKRD13A, SEC61A1, NEURL1, ADAM22, TMEM219, R3HDM2, PCBP2, CRELD2, OPRD1, ARPP21, HSPA9, PROX1, MAPK3, GRIA4, IREB2, PRMT1, TDRD9, MRPL33, LRP4, ZSCAN30, SNU13, BOLA1, HARS2, GRM4, CREB1, RTN4, GPM6A, KLF10, ACYP2, ZNF318, CDH10, PBRM1, BAG5, UBE2Q1, GRAMD1B, THOC7, PPP2R5B, ATG2A, BCL2L2-PABPN1, TFR2, SNRPB, GPR135, CLCN3, GIT2, SMG6, MAD2L1BP, ANKRD44, ZSWIM6, SREBF2, CEP128, ARMC7, TDP2, BAG4, KCNQ5, CACNA1C, RBX1, STIM2, ANKRD11, GALNT10, ABT1, CTNND1, SUGP1, NDRG4, RERE, PPP2R3C, GRID1, EDIL3, KHDC1, GPN3, EXOC4, ABHD2, DCP1B, GRAP2, ACTR1A, SPCS3, ARFGEF2, DUSP6, SETD6, ACOT13, RPTOR, EXT1, DDX55, TOM1L1, CHRNB2, KIF21B, PJA2, FYRD1, ZBTB18, PTPRF, ATP2A2, PLA2G15, ZNF365, PPP2R2A, NDST3, ASH1L, DST, NISCH, KDM4A, RILPL1, BCL6, RBM26, CKB, MEI1, MED19, DLG2, MAP3K9, AUTS2, PTPRT, SPG7, SH3GL3, KIAA0319L, PCLO, CTDSPL, KCNJ3, SPATA33, GNPDA1, ARFGAP2, TKT, ADAM10, MAPK7, ARID1A, GTF2H3, RPS19BP1, PITPNM2, ZSCAN12, SPATS2L, TSHR, FURIN, UQCC5, CCNH, SREBF1, RILPL2, ZNF623, SPTBN1, CORO1A, NDFIP2, MLXIP, MAN2A1, FAM216A, FOXO3, GRIA1, CYP26B1, JKAMP, ALG12, ASAH1, PPP1R13B, TNKS, ZKSCAN3, SUFU, WDR55, SMC4, ZNF385B, SORCS3, CLP1, EMX1, KCNB1, FOXP1, YWHAE, ATP2B2, ABI1, CHMP1A, GABBR2, SAE1, MORC3, NGEF, CTNNA1, DLX2, GRIN2B, IQCJ-SCHIP1, ABCB9, PLCB2, RAB10, ANKHD1-EIF4EBP3, SIAE, RASA3, TYW5, TADA1, DNAJC27, PARP3, SOX5, PPP1R16B, SMPD3, ABHD14A-ACY1, FAM120A, MRPL14, INA, FUT9, ZNF592, NOS1, PSIP1, NDUFS1, KCNA2, CDH9, MAP7D1, POC1B, PEX5L, PRICKLE2, POMC, EIF2B1, LETM2, PARP2, CWC22, SATB2, SCAMP3, NPAS3, EEF1B2, GSTO2, CUL9, ATPAF2, TRIM8, ENDOG, KCNIP2, METAP1D, AGO4, ERRFI1, SRA1, HBEGF, ANAPC7, BIVM-ERCC5, MIEF1, MAD1L1, NKAIN1, CLU, SRPK2, PPDPF, ADGRB3, NBL1, TMEM63B, PDE2A, PLCL1, DGKZ, SYNM, PIM3, AMBRA1, STK40, SLC25A12, KCNN3, NAA40, SPECC1, BRSK2, SGSM3, STAG1, ZDHHC5, LSM1, GRIN2A, SH2B3, EPN2, ETF1, DAAM1, OGDH, WNT5B, DZIP1, RAI1, CPEB1, MARK2, BZW1, STIP1, ACTR5, PBX1, DDHD2, MAP1A, TFIP11, MMP16, TP53BP1, TFAP2E, ADIPOR2, ANKS1B, RBKS, CNNM2, LRRN3, NPM3, ZKSCAN8, CDH2, LEMD2, PRMT7, LRRC9, KMT2E, PIGK, TMEM232, GPC6, TJAP1, SLC4A9, MSRA, CCDC152, GMIP, OST4, ZMAT2, ERLIN1, NT5DC2, TPBG, PLCL2, NRGN

Column: 13073_2021_908_MOESM4_ESM.xlsx-In4a-scz_genes
Caption: types as above, including excitatory and inhibitory neuronal subtypes, microglia, and oligodendrocyte (Additional file **4**)  Additional file 4. Human brain cell-type disease genes for AD and SCZ
Genes (398): IGSF9B, ZDHHC5, MEF2C, NRGN, IREB2, RBM26, SOX5, PJA2, HIPK3, DLX1, SLC32A1, TFR2, CCNH, ATP2A2, FOXO3, CDH9, ARPC5, CTNNA1, ATG16L1, LEMD2, BCL6, DNAJC27, SMIM15, CREB1, PEX5L, PIGK, KCNIP2, OST4, IQCJ-SCHIP1, ASAH1, JKAMP, TMTC1, RNF111, GRIA1, TOB1, SIAE, LSM1, ADGRB3, ZNF385B, TMED2, ETNK2, ASH1L, FEM1B, TYW5, ATPAF2, PPP2R2B, NDRG4, ZNF623, ZSCAN31, FAM13A, RAB10, TMEM232, TSC22D1, SETD6, SAE1, SRPK2, DMTF1, NR1H3, RBKS, ERBB4, ELAC2, SFXN5, SYT13, NPAS3, SPTBN1, ZMAT2, SPATS2L, HAT1, MED6, STK40, SH3GL3, TMEM132D, PTPRK, CDH12, CALM1, PPP2R5B, GPN3, GTF2H3, EXT1, DAAM1, TJAP1, MBNL2, ANKS1B, PTPRF, KLF6, ERRFI1, SPTSSB, GRIA4, SEC61A1, CDH13, AMBRA1, GMIP, RERE, PRICKLE2, RAI1, SH3RF3, PBRM1, TDP2, GRIN2B, STIM2, CCDC92, METAP1D, GABPB2, PIM3, RTN1, FOXP1, FAM120AOS, EML6, FUT9, ACYP2, WBP1L, NDUFS1, EXOC4, NPM3, GRID1, R3HDM2, SRA1, TAF5L, CACNB2, RPTOR, EFR3B, GSTO2, ATXN7, TMEM63B, SUFU, REEP2, AUTS2, MMP16, CACNA1C, NBL1, SYNM, NFASC, ABI1, UBALD1, MIEF1, ELAVL2, ZNFX1, CDH18, PLPP5, STIP1, CTDSPL, ARFGEF2, ARID5B, CNTN4, TADA1, ZSCAN12, PSIP1, SPRY2, THOC7, PBX1, ATP2B2, POC1B, PRMT1, ATF1, GIT2, TFAP2E, KHDC1, MTMR4, GNPDA1, SPATA33, TSPAN5, BAG5, ATG2A, FTCDNL1, PPDPF, GALNT10, TRIM8, NWD2, KMT2E, DZIP1, URB2, CRELD2, DDX55, ADAMTS15, NAA40, NEURL1, L3HYPDH, TMEM178B, LRRTM2, PTPRT, BCL11A, PLCL1, MRPL14, BZW1, FAM216A, ATOSA, MLXIP, ENDOG, RBX1, VPS45, ABCB9, RPS19BP1, CDH2, SLC25A12, TSHR, NISCH, NDUFA6, SMPD3, CKB, TMEM161B, HCN1, ANKRD44, GPR135, GRIN2A, KDM4A, ZSCAN30, AKAP9, ACOT13, SATB2, CLCN3, NOL4, KIAA0319L, HDAC5, ARRDC3, ACTR5, ARPP21, ACTR1B, IFT81, NDST3, FOSL2, BCL2L2-PABPN1, ETF1, PROX1, SUGP1, TRAPPC3, HECW2, CXXC5, KCNJ3, FABP3, TOM1L1, MAN2A1, DST, ZC3H7B, EIF2B1, FYRD1, PTPRU, YAF2, GRAMD1B, ZSWIM6, ZNF292, STK35, ANKRD13A, LRRC9, PDIA6, SPECC1, RASA3, OPTN, EPN2, ACTR1A, MARK3, RANBP9, DCP1A, SMG6, TKT, SERP2, GPM6A, PDE2A, FRY, ZNF365, LRRN3, MAP7D1, MRPL33, MAPK3, WDR82, TRIM9, ZBTB18, TCF4, BOLA1, RASGRP1, DDHD2, KIF21B, ACBD6, STAG1, ANKHD1-EIF4EBP3, TNRC6B, KALRN, ARL4C, RILPL2, BAG4, KLC1, THRB, ZNF184, ANKRD11, ADAM22, DGKZ, OGDH, GNL3, MORC3, DUSP6, PRMT7, DPYSL3, REV3L, RILPL1, ZKSCAN8, CPEB1, SNRPB, SMIM13, INA, CWC22, ZEB2, NOS1, PCLO, CDH10, PHACTR3, HMGN4, LPCAT4, PLA2G15, CDH11, ASAP1, CORO1A, ANAPC7, HSPA9, PPP1R13B, JRK, PARP2, WDR55, MARK2, PCBP2, CTNND1, MPHOSPH9, EEF1B2, PPP2R3C, KCNQ5, SPG7, UQCC5, FAM120A, ARID1A, GPC6, CHRNB2, GABBR2, ITGA6, ARFGAP2, LETM2, FXR1, PTPDC1, PPP1R16B, CEP128, CNNM2, ADIPOR2, ZNF318, MAP3K9, DLG2, CUL9, SLC4A10, CKAP5, PLCL2, MED19, EDIL3, DCP1B, PITPNM2, MAU2, TRAP1, CCDC152, UBE2Q1, CTDSP2, CDH8, TNKS, DLX2, YWHAE, SCAMP3, ABI2, KCNB1, SBNO1, PPP2R2A, ZNF592, ADAM10, ABHD2, TOX, SREBF2, SREBF1, SGSM3, AGO4, TMEM219, ERLIN1, KCNA2, ANK2, TP53BP1, CLU, TOB2, EIF5, KCNN3, SNU13, CHMP1A, RTN4, UST, MAD1L1, RGS6, NGEF, DSTYK, SH2D3C, NDFIP2, SPCS3, MSRA, SORCS3, MAP1A, BRSK2, B9D1, KCNN1

Column: 13073_2021_908_MOESM4_ESM.xlsx-In4a-ad_genes
Caption: types as above, including excitatory and inhibitory neuronal subtypes, microglia, and oligodendrocyte (Additional file **4**)  Additional file 4. Human brain cell-type disease genes for AD and SCZ
Genes (65): SRA1, SC5D, IL34, CCDC152, APH1B, LTBP4, LACTB, CCDC25, SORL1, CCNT2, ABI1, ZKSCAN1, ZNF689, B4GALT3, PLEKHA1, USP21, MSRA, CCDC85B, PSMC3, PRKAR2B, NDUFS2, ABAT, MED6, SERINC5, BIN1, SPPL2A, COG4, CSTF1, PRR14, CDH2, GNPDA1, PICALM, GALNT10, ZSCAN30, NYAP1, APP, MADD, CLU, AP4E1, SFMBT2, RNF111, NGEF, ZNF688, ZYX, SF3B3, TSC22D4, ENAH, SLC39A13, SLTM, CCDC6, METTL22, DCTPP1, FIBP, FAM193B, PPOX, EIF4G3, STX1B, NDUFA12, OST4, CPEB2, ATMIN, ADAM10, AP1AR, ERCC1, SRP9

Column: 13073_2021_908_MOESM4_ESM.xlsx-In4b-scz_genes
Caption: types as above, including excitatory and inhibitory neuronal subtypes, microglia, and oligodendrocyte (Additional file **4**)  Additional file 4. Human brain cell-type disease genes for AD and SCZ
Genes (431): LSM1, ACTR5, RTN4, FXR1, SPTBN1, ZNF391, RBX1, PPP2R2B, PIM3, SPTSSB, SRPK2, ZBTB18, TCF4, CACNA1C, GIT2, EML6, TOX, DDX55, KCNIP2, OPRD1, TMEM63B, GALNT10, ADAMTS8, OST4, EXT1, KIAA0319L, TKT, MRPL33, LRRN3, RANBP9, TMEM219, UBE2Q1, PLCL2, HMGN4, NEURL1, TSC22D1, GALNT12, DSTYK, DCP1B, MARK3, CDH8, ANKRD11, L3HYPDH, RBKS, SGSM3, FAM120A, KCNJ3, ANK2, MAPK7, BOLA1, NR1H3, ZSCAN31, SERP2, BCL6, GRIA4, ATP2B2, ZDHHC5, SPATA33, EEF1B2, RPTOR, ACYP2, ERBB4, GPC6, CKAP5, GTF2H3, PBX1, HECW2, CNTN4, ANKHD1-EIF4EBP3, MAD1L1, ARRDC3, SMPD3, CTDSPL, DLX1, TFIP11, ATOSA, TMEM132D, HCN1, LEMD2, FABP3, THBS1, MRPL14, KIF21B, EGR1, CDH9, SETD6, ASH1L, SLC4A9, EPN2, KCTD18, KHDC1, EFR3B, UST, ACTR1B, PLCL1, MARK2, EIF2B1, TJAP1, LPCAT4, ATPAF2, CDH12, ETNK2, AGO4, ARMC7, HARS2, FOXO3, LETM2, SORCS3, TADA1, DZIP1, CEP128, ERLIN1, ANKRD13A, CLU, SMIM15, SBNO1, ARID1A, ZNF318, NDFIP2, ABHD2, RAB10, CCDC92, NDUFA6, SPECC1, GNL3, SOX5, ADAMTS15, GPM6A, ATP2A2, ABHD14A-ACY1, TNRC6B, FEM1B, YWHAE, SH2B3, TMED2, OGDH, ABCB9, PEX5L, RASA3, JKAMP, PPP1R13B, PPP2R5B, SH3GL3, VPS45, THOC7, KDM4A, FURIN, ADGRB3, CALM1, UQCC5, HDAC5, CKB, ZNF292, BIVM-ERCC5, DST, PPP1R16B, STK35, FOSL2, ZSCAN12, SPG7, TMEM232, ANKS1B, CHMP1A, ENDOG, TRIM8, GSTO2, SYT13, SFXN5, PTPRF, TOM1L1, STK40, RBM26, GPN3, PLCB2, CTDSP2, RERE, NBL1, GRIA1, NOL4, NGEF, ZEB2, MPHOSPH9, SMIM13, NISCH, SAE1, ZNF592, POMC, TDP2, WDR82, NDST3, RAI1, NPM3, CTNNA1, RPS19BP1, ZNFX1, ABI1, TAF5L, PROX1, PBRM1, FAM120AOS, TOB2, RGS6, NFASC, MAP7D1, CDH13, CHRNB2, NWD2, ARID5B, NDUFS1, SNRPB, SCAMP3, NOS1, FTCDNL1, CCDC152, SH3RF3, CDH2, AMBRA1, HAT1, POC1B, DMTF1, KLC1, HIPK3, SH2D3C, SPCS3, ATG16L1, PTPRK, GRIN2A, MAD2L1BP, GMIP, RILPL1, STIM2, TRAPPC3, PSIP1, KCNN1, MAP3K9, SPATS2L, TFR2, GABPB2, SIAE, PTPRT, PARP2, EMX1, DLX2, KALRN, SEC61A1, SNU13, ZNF623, UBALD1, GRM4, RNF111, R3HDM2, GRID1, RPS10-NUDT3, SPA17, RASGRP1, DUSP6, PRICKLE2, NUDT1, FRMD5, ACTR1A, RTN1, MEF2C, OTUB1, REEP2, FOXP1, CACNB2, MIEF1, ATXN7, NPAS3, GNPDA1, INA, TTC12, BCL11A, ARFGEF2, SATB2, SLC25A12, MAPK3, EXOC4, PIGK, DLG2, CXXC5, ACBD6, CDH11, PTPRU, KCNQ5, TDRD9, DDHD2, TMEM178B, WNT5B, CORO1A, MMP16, ELAC2, BCL2L2-PABPN1, CUL9, TMTC1, KLF6, BAG5, PRMT7, KCNB1, TMEM161B, KCNA2, ZNF365, SREBF2, ITGA6, KMT2E, STAG1, REV3L, TSPAN5, DAAM1, HBEGF, CRELD2, ARFGAP2, CCNH, DRD1, PCLO, MED19, DNAJC27, SMG6, SLC32A1, IREB2, PTPDC1, NDRG4, METAP1D, PLPP5, PCBP2, SRA1, JRK, SPRY2, ZNF385B, EDIL3, STIP1, PRMT1, MLXIP, IQCJ-SCHIP1, ANAPC7, GPR135, ZKSCAN3, B9D1, SUGP1, GRAMD1B, TP53BP1, ADAM10, ARL4A, ZSWIM6, CDH10, PLA2G15, SYNM, ROBO3, LRP4, ATG2A, PHACTR3, THRB, MAN2A1, MAU2, ARL4C, ZKSCAN8, TFAP2E, ETF1, PPDPF, ERRFI1, ADAM22, CTNND1, FAM216A, HSPA9, DCP1A, URB2, MAP1A, IFT81, ABT1, MORC3, MEI1, BCL2L11, ZC3H7B, FUT9, PDE2A, ADIPOR2, NAA40, DPYSL3, ARPP21, TNKS, IGSF9B, ALG12, MYO1E, CLCN3, CLP1, ZNF184, GRAP2, ELAVL2, ARPC5, CPEB1, MED6, LRRTM2, NRGN, TRIM9, ATF1, WBP1L, CNNM2, RILPL2, PPP2R2A, BAG4, ASAP1, ASAH1, SP9, DGKZ, PJA2, ANKRD44, BZW1, GABBR2, SUFU, ZMAT2, SREBF1, LRRC9, ACOT13, GRIN2B, MTMR4, CWC22, ZSCAN30, CREB1, TYW5, PPP2R3C, PITPNM2, SMC4, KCNN3, MSRA, WDR55, TSHR, FYRD1, EIF5, BRSK2, SLC4A10, AUTS2
